Source: Rummagene, which extracts columns of genes from supplementary tables. Genes are given as human symbols even where the study used another organism, and not in the table's order.

Genes (7): CD14, CD209, CD274, CD80, CD83, CD86, TLR4
Column: pone.0200356.s003.docx-0-Target
Caption: cells were stained with a mixture of conjugated monoclonal antibodies or matched isotype controls (**S1 Table**)  Conjugated antibodies used for flow cytometry.(DOCX)  Click here for additional data file

Paper: PMC6039038
